Paper: PMC11238475
Source: Rummagene, which extracts columns of genes from supplementary tables. Genes are given as human symbols even where the study used another organism, and not in the table's order.

Column: 12876_2024_3317_MOESM1_ESM.xlsx-Sheet1-Gene
Genes (1467): GP5, TMEM91, GDF15, ATN1, RAD9A, RBM6, SMAP1, NALF1, ZCWPW1, POU2F1, PRG4, WNK1, PGAM2, CHST11, TUT1, LRRC8D, FAM219B, PBK, FERMT3, PPM1K, ZC3H12A, KLHL30, ADAMTS16, DYNLT5, MIEN1, SIX4, ACTG1, ZNF384, RASGRP3, PAQR6, INSL3, SLC34A3, SERPINE1, MC2R, HOXA13, CRACR2B, MAN1C1, TMEM72, INTS10, IL11RA, RAMAC, ZFTRAF1, PLXDC1, CCDC91, ABHD8, RBM25, SPART, TIE1, TBC1D17, SLC9A9, KDM6A, RRP12, HIC1, HLA-C, GPSM3, SLC46A2, ZNF532, SPHK1, KLC3, MIER2, POFUT2, SPARCL1, CDK5RAP2, TJAP1, GJD4, ZNF154, HOXC5, ERMARD, NFAT5, NIBAN1, RPH3A, HDHD5, PSPN, CRTAC1, KLK5, TRIM74, ARHGEF17, SLC35D1, TRIM66, OPRK1, DDTL, PFN4, OAS2, UGT2B11, RUMY1, HOXC8, STPG1, ANXA2R, H2AC15, HCN2, THRSP, TARDBP, ZNF843, LETM1, YJEFN3, PLPPR3, KIF7, CCNA2, HNRNPA1L2, LDAH, VSIG4, CDKN3, ADAMTS10, SYNPO2L, USP9X, NPR2, PDZD7, SLC5A4, CUZD1, ZFYVE26, PLN, CDH8, FLI1, CHD3, ISYNA1, PRRX2, BLOC1S2, C2CD4A, DNAH1, C3orf52, CLK1, GABRD, KCTD19, RAD9B, CRYGN, MAPK12, SLC25A18, BOLL, GOLGA8B, ISG15, H4C8, C14orf119, PNPLA7, BTN1A1, TMPRSS9, ADCK5, CCAR2, HMSD, MRPL16, C5, WIZ, ALDOB, BTBD18, ZNF460, RAB32, DDX19B, LZTS2, ZBTB20, VWF, MON2, TUBA8, QSOX2, PAGE2B, HOXC4, SOX30, ZNF439, GPR162, QRFP, CCDC181, CATSPERG, SLC16A8, TLX1, DLAT, GRAP, HES4, PLEKHD1, CDKN2A, IFITM5, SYT11, ZNF727, LAMP5, FCGBP, ANKRD36, PRPS1L1, DOC2A, MRPL53, TBC1D3B, GABRE, GALNT14, SV2B, CTHRC1, TEDC2, GUCA1A, HEG1, H2AC8, C19orf18, TMEM184A, BLTP3A, GLMN, HELQ, VCPKMT, VSIG2, ZBTB7C, TIGD1, LOXHD1, ZP1, TAF1C, FLT4, NAIF1, IGSF21, FAM209A, REC8, TIMMDC1, NSD2, ZNF248, PHOX2A, SYNGAP1, NR2F1, CLSTN2, MSANTD2, CA3, C20orf203, MMRN2, MAP2K7, CYP19A1, MYOM1, RYR2, NUDT11, HLA-A, LMBR1L, FST, SEMA5B, ARHGEF1, AKAP14, STPG2, KCND2, PRB3, SLC35F3, SUPT5H, CBLN3, ESRRB, ZNF33A, SPDYE8, PRR22, WIPI2, CACNA1H, MRPL37, TAGLN, FCHO1, CAMK2B, IGF2BP1, EPOP, BMAL1, TYW5, SNAPC3, CLDN16, H2AC17, TREML2, NOVA1, DNAJB13, DEF6, RUMY2, UTS2, SDHAF4, CCDC42, CDH3, SDC2, PNLDC1, ANKRD39, DNAJC5B, AOC3, SLC4A4, TNRC6A, CHI3L2, SCARF2, CEP126, MT2A, GRHL1, SLC7A6OS, CSPG5, EGFL8, SLC30A3, MID2, SENP5, RGS4, FBXL7, TSNAXIP1, HSPA1L, GRP, SRRM2, ACSM5, UQCR10, ZNF860, DNAH17, R3HCC1L, MXD1, PYCR2, MAP4K2, PCP2, ANKAR, TRPS1, PTPRZ1, SDCCAG8, KRT75, PPFIA4, UHRF2, ABCC5, TNK2, TMEM132E, NUDT18, CCDC15, ZNF157, OGA, DNAJB7, COQ10A, DLL3, DBP, TIMP1, PYGO2, CLCA4, RCCD1, SLC6A20, DAPK1, STX1B, TTYH2, GUCA2A, SERPINB8, ERBB4, OPRL1, GBGT1, GABBR1, MTHFSD, ZMYND8, CLEC11A, MAGEA9B, KANK4, EFCAB13, RBM20, EIF4A2, PLEKHG2, PCED1B, TMEM182, NCBP2, TLX2, SCRT1, CDH5, TNS1, BNIP2, PAXX, ESCO2, PAN2, EPHB6, SLC25A40, CPT1C, WFDC13, LAIR1, RPL36AL, GRSF1, L3MBTL1, BCAT1, SLC51B, MC5R, SYT6, SLC13A4, ADAP2, FNBP4, LRRC7, SEPTIN4, GNMT, NOTCH4, LRRC59, SIX2, CSRP2, RNF157, CDH12, PCDHAC1, AK8, APEH, HMGCL, CAMTA1, KRABD2, KDM1A, MN1, MEIS3, PDE6G, BCL6B, PLEKHG4B, SPATA6, PPAT, ATP5MC3, KNDC1, PCSK5, KLF6, SLC23A2, NACAD, DDIT3, REV1, ANKRD52, PRR4, AUNIP, DMTN, ZNF778, SLC43A3, CCDC154, HOXA4, FAM228A, VIP, EHD4, CYP21A2, SERF2, RRAGD, CD14, SLC25A3, CDC20, HOXB7, ADRA1D, SSNA1, ZDHHC19, SSTR2, CHST1, HAMP, SKOR1, CMTM5, LGALS4, GIPC3, SLC29A4, AIP, AGAP5, ZNF266, NGEF, FABP5, GPR146, CSAD, DRC5, WDR5B, RGS7BP, BRD3, FAR1, COL8A1, LDB1, KRTAP1-1, FOXD1, HMX2, SCTR, CLEC2L, TTC19, SACS, LMCD1, FRS2, C1QC, MARVELD1, TEKT3, TAS2R4, PRLHR, TMEM39B, SLC18B1, PZP, SLC39A13, ATP8B4, AXL, SPATA24, BTNL9, KRTAP5-5, HOPX, DACT1, UGT2B7, WBP2NL, TRAPPC6B, SLN, CRHR2, EGFL7, DGKI, SCHIP1, FAM76B, PLA2G5, TOMM22, ACTN2, KRTAP1-5, LHFPL5, SCARF1, MDM4, AP3M2, INHBA, SLC17A7, CALB2, CERCAM, LRP2, NCKAP5L, TRIM41, VEGFC, SLC2A6, SLC25A45, TMEM233, ASPDH, RNF122, ANO3, DDA1, ZNF208, SLFN5, ZBTB44, NMB, CRYAB, GPSM1, LY6G5C, SAXO4, USHBP1, SUCLG2, PRELID2, PVRIG, RIMKLB, FXR1, IQCH, DYNLT2, ATP5F1B, INKA1, PPA2, EPPIN, EPHB2, PWWP2B, SMIM43, ADRB3, XAF1, SNAPC1, CCDC81, TMEM218, CLCA1, SLC35G6, FBXO16, UBXN8, TDG, SRSF2, EIF2B2, SULT1B1, LRRC55, CFAP43, CAMK2N2, UCHL1, RNF112, TSPO, ARL3, FGF14, ARMC3, PCDHA13, KRTAP3-1, LRRC36, PRH2, FOXL2NB, B3GNT7, MRO, ST6GALNAC1, KHDRBS1, EFS, NDUFA6, EMILIN2, ZBTB34, H4C16, SP5, AGBL2, SPTA1, GPC1, IFRD2, ADAM20, CDCA2, ATP5F1A, PCDHB16, CLEC14A, TRPM5, VKORC1, ZNF83, TUBD1, H2BC21, ZNF211, ADGRL4, TMEM208, FSD1, MRPS28, TREX2, FAM24B, PPP1R18, DPH7, NIPBL, HSDL2, CPA4, MTRF1L, METTL27, RESF1, FAXC, ABCA7, SPAG4, HSD17B14, SKIC2, CYB5R1, ARHGAP4, LIN52, ENPEP, FDFT1, DEPP1, AGAP6, IQSEC3, DNASE1L3, SNRPB, MYH3, PGBD4, JPH3, GNGT1, LRPAP1, TMED1, PCDH10, USP20, EXD3, RPS6KA1, ABCB5, KCNMB3, ZNF883, ATP5PD, C5orf46, SPATA22, BHLHE41, TMEM204, DEAF1, RSPO1, HSF4, MXRA8, CCDC85B, SPTBN4, GSTO1, AIMP2, WNT10B, HOMER2, PANX2, ASRGL1, ADAM8, RNF166, FCGR2A, GPR135, NT5M, MRPS6, COX19, AASS, ZNF428, SVEP1, COG1, MAP7D3, FUT6, EIF3L, RPL13, KCNJ8, ENDOG, TUBA1C, PDE2A, TPSG1, TCF15, LEKR1, ABCC9, OR2A7, NSMF, CPT2, SLITRK4, GIMAP5, CCDC78, ACKR5, KRT15, ATP8B2, CYB5A, ANGPTL5, TMEM88, ERG, G0S2, SULT2B1, GGTA1, CC2D2B, NIN, LCP1, PREX1, PCOLCE2, SLC26A5, SEC31B, PEX26, TCHH, RDH16, C1orf159, SAFB2, SACK1F, POU4F1, KDM3A, LZTS1, ITGA5, ASB6, CYP2D6, DSC3, TIAM1, HOMEZ, MAP3K14, PRKAB2, DPH5, GTF2A1L, FUCA1, SHC4, PHKG1, MEF2B, CYP2F1, INHBC, CRYBA4, INAFM1, NUDT10, SIN3B, TCEAL2, DNAJC28, FTCD, FRS3, EIF4A3, ABHD12B, KRI1, UQCRC1, PRH1, EVC2, TPBG, IER3, STKLD1, LAYN, HOXC11, ADARB1, GPR150, CFAP157, SOX13, LBX2, ADCYAP1, COL18A1, SPAG8, DEMA1, MRPL12, SLC2A9, GLDN, TRMT11, BARX1, HNRNPA1, EPHA6, TNFAIP6, PMS2, SLC22A15, FAM156A, PTPN6, TERF2IP, SPP1, TAGLN2, H2BC18, MYL4, CORO6, PTH2R, LATS2, UNC119, PUDP, LRP2BP, STN1, KCTD7, ZNF484, ALAS1, SLC35G2, NMUR1, ZNF483, ZNF33B, BRD9, EID2B, CD81, FERRY3, TMEM116, KLF4, C17orf100, KIAA2013, LRRC57, MYOZ2, NALCN, ATP10A, KRTAP5-1, DRC11, TMEM59L, PNN, ITGA11, MEGF6, ELOVL6, LRFN1, MYO16, SLC25A17, DRC7, SERPINE3, CDH2, TOMM7, PRCD, TLE6, CR1, ACADS, VASH1, ABCB10, NAV3, FNDC5, CASP7, LHB, STPG4, CCNB1, CNNM2, INHBB, CLIP4, CRYBB3, HOXC6, C2orf68, TMEM53, NOG, CARMIL2, ZC3H6, JCHAIN, ZNF408, TTLL3, DCLK1, SAFB, ATP1B1, CEP162, ELMOD3, WBP1L, PCDHA9, ADGRF5, ELL, ACTA2, PHC1, TAS2R14, RBM12B, TNFSF4, NECAP1, ALOX12, FN3K, MSL3B, GPRASP1, ARK2C, CALCOCO1, CYTH4, PCDHA10, EPHB4, SRMS, GRAMD4, C11orf52, CAPRIN2, ATF6B, ATP2A1, ZNF276, SP4, KLF17, ORM1, FCRL6, TRIM52, WRN, ASPG, KLHL31, ROBO3, SYT4, MYLK4, HYCC1, PALMD, GSKIP, ENKD1, DNAI1, ABCG4, FAM171A2, ODAD1, PTH1R, SLC66A2, ENTREP3, ATOH1, PRR14, MTUS1, H2AC21, COMMD9, PRB1, ZBTB48, ALDH1A3, CFAP65, DKKL1, CDH4, C1QA, TBC1D8, FLOT2, PTGIR, NDC1, SP6, C1QTNF9B, CRLF1, OR10Q1, ASPHD1, TCIM, NOL3, DNASE1L2, VGF, PLPPR2, GRK7, S1PR3, GPRC5B, NLGN1, NUMBL, ATP2A3, RRM1, ACP4, RASSF2, NOX5, POU2AF3, XPO7, TTC21A, PJVK, CDC42SE2, PEDS1-UBE2V1, WDR53, PRDM15, PCDHB15, GSR, PLXNA4, SH2D5, SLC39A8, ZNF23, PI4K2A, TLE4, CLMB, GCDH, TAS2R5, PRRT1, SCAND3, TNFRSF11A, PHACTR3, GGCT, TRAF2, PROCA1, C2CD2L, GDF6, SGO2, FER1L6, PGAP6, NUDT1, RPS15, BTAF1, ZNF512B, TBX6, ECI2, CLEC2B, LYL1, CYP2E1, KCNC1, WFDC10B, ARSI, ZNF692, LAT2, IGIP, ZNF707, RASSF4, PRSS35, FBXL2, KCNQ3, ZNF718, CELF6, HEYL, H1-2, CDK5R2, TSEN2, APC2, NDFIP2, AMDHD2, IGFBP7, COLEC11, CYP46A1, NUAK1, IGFL1, NRP1, LRRC24, EFTUD2, TMEM52B, HNRNPR, EEPD1, TEKTIP1, ATF7IP, HOXC10, RNF4, DCAF8, ELFN1, MAN2C1, SDS, LOXL3, RPS6KA5, RMP64, GOLT1B, ENTHD1, KPNB1, SYAP1, DPP7, ALG10B, PCDHA11, AMHR2, ZNF835, PTCH2, SLC9A5, RNF181, GIMAP6, NEXN, UACA, EGR1, MPV17, DOCK1, KCND1, PIEZO2, PDZD4, CFAP54, SCO2, SLC2A3, KLHDC7B, SLC2A14, WDR91, ISLR2, POSTN, VDAC3, SERPINI1, ANKRD24, NPFF, KCNJ14, CCDC77, ERGIC2, DDOST, C11orf86, USP38, FARS2, GPR85, ANGPTL4, TERT, HYI, NPR3, FGD3, RASL10A, COQ2, CLHC1, PPP1R3E, ODAD3, HYAL1, CCDC71, FRMPD2, OR10AD1, GAL3ST2, PCDHGA6, GALNT7, ATP2B2, FAM204A, SYNDIG1L, CD300A, VWDE, NAMPT, CCDC142, AMH, H1-3, P2RY4, HMMR, SFXN3, PLAC1, MLEC, CCDC174, VAC14, ADH1C, CTU1, CD164L2, PABPC5, CATSPERB, ZNF160, STRC, FURIN, USP49, LRRC56, LTBP2, SLC4A9, PSORS1C2, NEK8, ANKDD1A, CHRD, SMO, CD9, ADCY4, HCST, MAP3K7CL, MOV10L1, ETS1, RNF32, PRELP, CARS1, TRAPPC14, NAT1, SMARCB1, NGF, CFAP58, ZRANB3, ANPEP, DNAJC17, C19orf38, OTOA, CCDC47, IGLON5, ZNF594, COL16A1, NKAIN4, PBX4, NRP2, TMCO6, CTRC, TMEM163, RPL37, MMS19, SGCG, SDHA, PPWD1, TIMM44, TUBA1B, CCS, TRO, CADM1, CD34, CPEB1, ANO7, BRD10, STK25, FILIP1, H1-7, TSPYL2, COX4I2, UBE2D2, PKN1, CYP11A1, GUCA1B, DRC2, GRPEL1, SEMA7A, RCN3, EPOR, GPR83, HSH2D, RCHY1, FLT1, TRIM46, PPP4R4, FKBP15, CLASRP, ZGLP1, KCNE4, WTIP, TAS2R20, HVCN1, RHOBTB3, HSPA1A, ADAM11, ST8SIA4, CRB1, NINJ2, CASTOR1, INSC, CFC1B, ACOXL, GIGYF1, DOCK3, JPH4, GFPT1, ERAL1, PRRT2, NMRK1, AKAP12, HOXC9, DECR1, ITIH2, BCO2, RUFY4, CFTR, LEP, GPR173, PLAG1, MC1R, TAS2R38, PHF2, INTS3, OR2B6, PKD1, SLF2, SH2D3C, UBL4B, HECTD4, CPM, FZD3, DLGAP5, TMEM121, PTPDC1, FCGR2B, BCL7A, EFEMP2, VSX1, TJP2, SLC13A5, MORC2, CILP, UNC45B, EPHX2, ZNF512, DRD1, DNAAF9, CDK10, S1PR5, NIPSNAP1, NOX1, ZFYVE27, HTR6, TMEM255A, MMACHC, INPP5B, RBP7, ASIC3, RBPMS2, FES, ADAM12, F8A1, OTP, CHCHD7, ZNF676, MACROD1, NDUFA9, UBTD2, WAS, FCAMR, MMP15, PIK3R6, NPDC1, RETNLB, TIGD6, PHF1, RASA2, IRGM, PABPC4L, EPB41L1, TMEM115, CRISPLD1, IGFBP3, MRM2, GAP43, CSF1R, GAST, UBQLNL, KEL, CRIP2, NSUN6, GRIN1, THSD7A, SLC2A5, CASP2, SECISBP2, IMPA2, AIF1, PLEKHF1, DLG2, KRTAP5-10, CHD5, RBM47, ZNF691, MAN2B1, CEP164, FNDC9, CACNB1, TMEM86B, ZDHHC11, H3C6, KDM4C, MYLK2, MPP2, ASIC1, SYDE1, TASL, NBPF3, GP6, USP26, GABARAPL2, UBXN11, PRSS53, FRMD4A, AP3B1, NUMA1, CENPT, CBR4, TMEM198, CD99, ACBD7, VAMP1, TMEM169, MATN3, DNAH11, SKAP1, HIRA, POU6F1, COPS7A, SLC6A15, ZCCHC18, PCDHA3, IFI44, ANKRD54, NKAPL, CLSTN3, GRAMD1B, B3GALT1, TAGAP, MYOZ3, TM9SF3, RUNX3, PCDHA8, DGKG, HOXC13, ZBTB43, RALGDS, CEMP1, RBM5, F8, DDX11, GUCY2D, COL11A1, ADAMTS13, FUT1, PCDHB2, ARHGEF15, USE1, EXOC6, STAC2, TMEM120B, TET3, CUBN, DEPDC1, SOX7, CACNA2D2, AEBP1, SARDH, TRIP10, FBLN7, AGMAT, CXCL2, NFATC1, RHOB, NEXMIF, MAPK11, HSFX2, RASA3, LRRC69, NHLRC4, ANKRD6, POLM, TRIM58, SERINC4, OLFM2, HOXB4, RACGAP1, ACP7, HEPHL1, MYO6, NMNAT1, AGPAT2, PURG, BNIPL, ETHE1, MYO7A, C12orf76, GPR156, ELOVL2, PCDH9, MYCBP, MZF1, PRSS22, PAQR8, APBB3, AGER, NR3C1, NAT2, BICDL1, FJX1, PKD2, DCLRE1C, MRAS, SMCO3, GIMAP4, PREX2, PRKRIP1, MMP23B, NUDCD2, OVCH1, ONECUT1, TMEM80, SLC25A6, CABP1, DMRT3, STK32C, TREX1, LRRC4, ZNRF1, DHX36, DACT3, ODF2, SPACDR, KCNK13, H4C14, CWH43, FSTL3, ACAD11, ADAM15, RGCC, RASL11B, SYNJ1, SORBS2, GSPT1, EFNA2, KYAT1, CA2, GIMAP1, FEZ1, BLCAP, JHY, EIF3B, FAM43B, ST3GAL6, PLEKHH2, S100P, ECRG4, HEY2, GMPPB, COX8A, WDFY2, INO80D, AKNAD1, BZW2, DHRS3, H2AC18, ENO3, NLN, THAP3, GJB6, RPRML, BEX1, DNM1, SCAI, RFNG, MAD1L1, AFAP1L1, CCDC82, INPP5F, SHANK3, ZNF112, FKBP14, MTG1, FAM124B, CDC25C, SFTA2, USH1G, POPDC2, MCHR1, NRSN1, SYPL2, RPGRIP1, CYRIA, ADGRG1, C9orf78, SPRN, RP9, GNG10, SPOCK2, SH2D4A, GNGT2, ZNF580, CRABP1, BRSK1, LEMD3, SLC6A1, C16orf86, CNTRL, LIN37, PRSS27, AOC2, FBN1, LHX9, NGRN, SFSWAP
